Gene lists read by software from the paper's tables and supplementary files (Rummagene). Names were converted to human gene symbols, whatever the organism studied; row order is not kept.

Genes (27): TRIM25 PLEKHA4 PPP2CA PPP2R1A CBX5 APC DAPK1 WNT3A PRR14 CSK PPP2R1B CTLA4 MOS CDC27 CHEK2 BCL2 FAM43A ESPL1 MYC PPP2R2D NEK1 AXIN1 FAAP20 EIF2AK2 CDC20 PPP2R5A PPP2CB
Column: 41467_2023_36693_MOESM4_ESM.xlsx-Table_S2-Unnamed_7
Caption: regulated may have profound medical implications in several diseases. B56α interacts with up to **1**  Supplementary Data 1

Genes (22): PPFIA1 PPP2R5A UBE2S SHFL AXIN1 PPP2R5C PTTG1 PPP2R5D PPP2R1B DZIP1 AXIN2 C1orf21 PPP2CA MOS USHBP1 PPP2R1A DAPK1 PPP2R2D TNNT2 CDC20 BUB1B ERICH4
Column: 41467_2023_36693_MOESM4_ESM.xlsx-Table_S2-Unnamed_8
Caption: regulated may have profound medical implications in several diseases. B56α interacts with up to **1**  Supplementary Data 1

Genes (65): MARCKSL1 PSD4 UBXN7 PPHLN1 RAB11FIP1 ADCY1 ARL6IP4 NMT2 PHIP HECTD1 SASH1 TREX1 IL1A MAP4K4 SRRM1 NCOR1 MELTF MAGI1 ARNT ARK2N BCAS3 OSBPL10 HNRNPA1 MAGEC1 CA11 RSRC2 COPB1 RSF1 RING1 U2SURP RNF20 SPANXA1 SPANXB1 TUT1 SHANK1 NGDN CEP170B PAGE5 FASN LPIN1 ITGA5 HIRIP3 ADGRL3 JMJD1C TDRD9 RPL18A TRIM28 NDRG1 TMEM233 WDR44 TASOR RAD50 CARD11 USP6NL PCYT1A SON HSPB1 KIF13B MPDZ NES SSX7 ACBD5 TCEA3 FOXP4 HSP90AB1
Column: 41467_2023_36693_MOESM7_ESM.xlsx-Clone_1_FC_p_value_0_05-Unnamed_2
Caption: (Supplementary Data 3). The entire MS/MS identification data can be found from supplementary Data **4**  Supplementary data 4

Paper: PMC9974998
